Paper: PMC3508562
Gene lists read by software from the paper's tables and supplementary files (Rummagene). Names were converted to human gene symbols, whatever the organism studied; row order is not kept.

Column: ijgm-5-849.nxml--TLRs
Caption: bacterial flagellin, TLR7 recognizes viral single-stranded RNA while TLR9 recognizes unmethylated CpG bacterial DNA (**Table 2**)  Different endogenous and exogenous components that recognize TLRsTLR1(partnered with TLR2)TLR3TLR5TLR7/8TLR9TLR10TLR11
Genes (5): TLR1, TLR10, TLR3, TLR5, TLR9
